Paper: PMC9936456
Gene lists read by software from the paper's tables and supplementary files (Rummagene). Names were converted to human gene symbols, whatever the organism studied; row order is not kept.

Column: 8072369.f3.txt--Gene_Symbol
Caption: Supplementary Table 3: 92 differentially expressed DNA damage- and repair-related genes from the intersection of DEGs of the GSE153434 dataset and DNA damage and repair genes, including 50 upregulated genes and 42 downregulated genes  Click here for additional data file
Genes (92): TPM1, NNMT, CMPK2, PCYT2, CRABP2, CCL2, FBLN1, ITGB8, POLE2, FEN1, SYNC, CKS2, CYP19A1, PHLDA1, POLR2H, FBLN2, ADAM11, IL18R1, PPP1R14A, SEMA3B, SLCO2A1, TREX1, CDC45, ORC1, CDK2, OPRK1, POLR2I, ADAM12, CDKN1A, IL1R1, FN1, MYO5B, ACTN4, CEBPB, IL16, SCD, TIMELESS, ST6GALNAC2, ENTPD1, ACE, AKAP12, CDC7, KIF14, CDK1, ADH6, MELK, EIF4A1, HBEGF, ENDOU, RAD54B, SOX9, CHEK2, WNT5A, ITGAL, GADD45B, CHAF1B, TIE1, PTGER4, GLRX, FRZB, CLSPN, CNN1, ALKBH2, RFC2, NRK, CCL3, NME1, SLC1A3, NDRG1, SAA1, PNP, AVPR1A, ZWINT, CD69, MAD2L2, TFPI2, PTTG1, GNPNAT1, MYC, IGF1, PTPRN2, IGFBP3, HLA-DQA1, BCAM, RRM2, SOX7, HGF, CACNA1I, MT1X, ADAMTS3, PCDH1, CD36

Column: 8072369.f1.txt--AAAS
Caption: Supplementary Table 1: gene sets that are related to DNA damage and DNA repair were downloaded from the MSigDB database. After screening and deduplication, a total of 1089 genes were included in this analysis  Click here for additional data file
Genes (362): AHCY, EIF4A1, BNIP3L, CLP1, CDC45, CXADR, BID, CCL28, ALYREF, CLEC4M, FANCE, COP1, DGUOK, APEX2, EDF1, CD69, FEN1, FN1, FAAP100, CENPX, FOLH1, BTG3, ACTB, CRYAB, FLOT1, GTF2H2, DLX4, DNTT, BAZ1B, GM2A, CDK6, AVPR1A, CEPT1, FANCD2, CCNE1, ACE, DGCR8, COL3A1, CASP8, CSF2RB, CSTF3, ASMTL, CETN3, GTF2F1, ADAMTS3, GADD45A, EREG, EFNB3, ALKBH3, FGFR4, CNKSR1, GUK1, CREBBP, CCL2, CDK4, FANCA, AGO4, ATP5MJ, CDKN1A, ADA, FANCC, CASP6, CDC34, CTCF, CDK2, ALKBH1, ATF7, BCAP31, FBLN1, CCNB2, EGR1, APBA3, DCT, ACTR5, DAD1, GEN1, CCNA1, E2F1, AK3, CYP19A1, DTL, FADS1, ENDOV, GADD45B, APRT, GTF3C5, CDC7, CRY1, CDA, CDC6, ERCC2, CD36, CTNND1, ELF4, ATM, ERCC1, ERCC3, ENPP5, GGA3, CIRSR, APEX1, CYP39A1, ARNT, GNPNAT1, CCNL2, CXCR4, CENPE, CCNB1, EGFR, ANKRD11, ARF1, DBT, CYBRD1, AQR, GPD2, ADRM1, CHEK2, COPS5, C3AR1, CTBP2, APAF1, COL17A1, ENTPD1, CACNA1I, GLRX, CHD1L, GSDME, ADCY6, GMPR2, EIF2S1, ACTL6A, FAN1, APBB1, CANT1, CSNK1D, GCLC, CCNO, ERCC8, ADAM11, CCNB3, APTX, BRF2, CETN2, DCLRE1C, EIF1B, ALDH3B2, FGF2, AKAP6, GDF11, GTF2H3, ERCC6, ATOX1, CD209, ERCC4, BRCC3, GTF2A2, GOLGA4, BLM, EYA4, AGPAT1, CD28, FANCM, CASP3, DAXX, CDK5, CHAF1A, DUT, ATR, ALKBH2, CCND2, CDC25A, EXO1, CDK1, ASCC1, BCL2, EPHA1, BABAM2, ARPC1B, CSDE1, CKS2, ATP7A, CIB1, ALDH8A1, AP3B2, EP300, DTYMK, GSTA2, COX17, ABCC1, CAB39, ENDOU, EFNB1, ASCC3, ABL1, GTF2H5, FBLN2, BRCA1, CDK2AP1, CASP7, ADAM12, ATP5ME, CCNE2, ABCF2, AKAP12, CHEK1, CENPA, FANCL, APPBP2, FAAP20, CTBP1, GOLPH3, CRABP2, CUL4A, EGF, BARD1, FTO, ACD, CMPK2, CRY2, BAD, CCN2, COPS7A, DDB2, CSNK1A1, CSNK1E, GPS1, CASP9, CCL13, CDKN1B, ATRX, ALDH9A1, CDK7, COG6, EVI2A, COPS8, CHRAC1, ALKBH5, DPP7, EIF4E, COPB2, DDB1, DSCAM, CCND1, CHAF1B, ANXA1, CYP51A1, CRHBP, CCL3, GADD45G, FRZB, DDX18, GBP1, CCNA2, ADSL, BCAM, ACHE, AK1, CIB2, ATP23, G0S2, FANCB, EYA2, ACTR8, CXCL2, GMNN, EIF5A, FTCD, ESD, FANCF, BBC3, ATRIP, DOCK2, CHTF18, CD53, GTF2B, DEK, ARNT2, CYB5A, FMO4, CXCL8, ERCC5, DCTN4, EIF3L, CREB1, CCNH, CUL4B, DIS3, FANCI, ASCC2, GALNT2, BCL2L2, CDCA7, BRCA2, GPX4, CNN1, ELOA, ADH6, CD8A, ADAMTS1, COPS2, CHRNA7, FAS, DNAJA1, ABRAXAS1, CENPF, AP1G1, AKT1, CCL4, GINS2, DCTD, DCLRE1A, CYCS, BRIP1, CENPS, CCND3, COPS4, CXCR6, EYA3, EPS8L1, DCLRE1B, CHD3, DNA2, ATP6V0A1, EYA1, CDKN2A, COPS3, DMC1, FAAP24, FUT4, ARL6IP1, BDH2, CCNC, CHL1, CLSPN, ATP6V0B, GTF2H1, BABAM1, COPS6, C1QTNF6, CDC25B, BOLA2, DSC2, CYBB, GTF2H4, COPS7B, BAP1, DUSP5, EML4, DNALI1, ADPRS, CALU, CDC25C, EME2, FANCG, BEX3, CHRNE, CEBPB, ACTN4, BAX, ELL, CDC20, EME1

Column: 8072369.f1.txt--GYPB
Genes (351): PFN1, LIPC, PPP1R14A, KPNA2, NDEL1, PDE6G, PRKCA, PPOX, PPP5C, MBD3, HLA-DQA1, INPP1, NRK, N4BP1, H2BC26, INO80, HSF2, LRBA, H4C6, ITPKB, MAPK8, MYD88, MTA1, H4C12, PRIM2, POLR1D, MCM2, ITGB8, PLCL1, NGF, PRDX4, IGHMBP2, NFIX, H2AX, PRKAB1, PHF3, LRP1, H2AZ1, H4C3, PPA1, ITGB5, H2BC17, NEIL3, H2AB1, POLR2K, MCM5, ITGAL, HMGB1, PPP2R1B, NT5C3A, INO80E, PLK4, PPP2R1A, IGF1, MLH1, H2BC12L, IL18R1, PRIM1, NFIB, MCM6, NELFCD, KCNK1, NCBP2, MBD1, INO80C, PLK1, NME1, MARK3, PCDH1, NNMT, POLG2, PPP2R3B, ORC2, MECOM, IL10RB, MUTYH, ID1, IMPDH2, MBD4, NHEJ1, H3-4, PPIA, NT5M, MUS81, INSL4, POLR2C, MYBBP1A, KAT7, MDC1, NFRKB, H4C13, POLR2H, H2BC9, H2AJ, PPP4R2, POLE3, PPP4C, MYT1, H2BC11, H4C11, POLR2F, NEIL1, KDM4B, PIAS1, HNRNPC, POLR1H, INO80B, PALB2, POLK, POLR2J, LRRFIP2, MSX2, NT5C, PDE3A, NFYB, MYC, HCLS1, OGG1, PRKCB, MCM3, H2BC21, H2BC4, ORC1, H2AC18, MINK1, HMGB2, POLN, PDE4B, MDM4, POLH, MAD2L2, MMP7, IRF2, NUDT21, H2AC20, PIDD1, POLI, POLL, MELK, PDGFRL, ORC6, HPRT1, H4C5, PDHA1, H4C4, H2BC12, HERC2, POLD1, H2AC14, H2AC6, PIAS4, POLE, NELFE, PAFAH1B3, HPCA, H2BC8, POLA1, MOK, ITGB1, MMS19, H2AZ2, POLR2E, MSH2, PNKP, NCOA6, NSD2, MT1X, PARP4, PCNA, MYO5B, PRKAB2, PPP3CA, H2AC7, PDE4DIP, NTHL1, MAD2L1, H4C1, PRG2, IFNGR1, H2BC15, H2AC19, PPIE, ITPA, POLB, H2BC7, LDHC, POLR2B, H2BC1, HSPB8, NDUFB6, PIAS3, MYBL2, NFIC, ITIH2, NDRG1, H2BC13, INO80D, PAXIP1, HIBADH, NRCAM, LDHD, ORC3, PCBP4, MSH4, MCM4, PRELP, POLD2, NPLOC4, MRPL40, ORC4, H4C8, MBD2, POLR3C, LOX, LCN2, POLR3GL, MCM3AP, POLA2, PMS2, NAP1L1, H2BC14, ISY1, H2AC8, IFNGR2, PHLDA1, N4BP2, LCP2, PML, HELZ, PHF20, NET1, PMAIP1, NRP2, KAT5, PDCD2, POLR2D, H4C14, H2BC10, PDCD5, POLRMT, MTOR, POLR2G, MITF, IL11RA, POFUT1, HMGN1, HLA-DQB1, MSH5, LAMTOR5, HNMT, KRT13, PCYT2, POLM, PPP2CB, HBEGF, PARP1, H4C15, HTATSF1, POLE4, OAZ1, NUDT1, NEIL2, POT1, IGFBP1, LIG4, HUS1, MET, MPC2, LIG1, LCK, IGFBP3, PDCD10, PCK2, H4C2, HNRNPD, MSH6, H4C9, PBX1, PARP2, NPR2, HGF, IL16, NFX1, PCLAF, MKI67, MLH3, POLR2L, H2BC5, MDM2, H2BC6, MBD5, NFIA, MCM9, MEF2C, POLE2, MT1H, POLR2A, ISG15, POLG, MSH3, MAD1L1, PLD6, OPRK1, PNP, POLD3, HOXD9, LIMS1, IL1R1, H2BC3, MGMT, PPP2CA, NME4, MPG, HSD17B10, NUDT9, HUS1B, POLR1C, MNAT1, NELFB, NBN, KIF14, NUDT3, NME3, MRE11, PARP3, MPP3, PMS1, KIFC1, PRKACA, NCOR1, POLQ, KDM4A, ORC5, H2AC4, LINS1, POLD4, PPP1R12C, LIG3, PCSK5, MYB, POM121, PARG, MCM7, MORF4L1, POLR2I, MGAT2, NEK2, NMT1, MCM8, HEXB, MCRS1

Column: 8072369.f1.txt--PRKD2
Genes (361): RABGGTB, PSMD9, TLN1, SGCB, SLX4, YWHAZ, UGCG, SEMA7A, RIN2, STAT5B, TERF1, TOP3A, SNAPC4, RTEL1, SLC9A6, RBM6, SMARCA5, TIE1, RNF168, UIMC1, RHNO1, RAD52, TDG, RAD18, RFC1, PRKX, SERPINB6, RAD54B, SUPT16H, UBE2A, RAB9A, RBX1, SEC61A1, PSME1, SEMA3B, RECQL5, SUOX, PSME2, TLK1, PSMB10, VCP, TP53I11, PSMD2, XRCC3, ST6GALNAC2, SUV39H1, USP9X, SFN, UBR2, PSMB11, PTGFRN, XPA, VPS50, RRM2B, RECQL4, REV1, SERPINE2, WNT5A, ZNF385A, TWF1, SSRP1, PSMC2, SKAP1, SLCO2A1, STX3, PSMD6, PSMA4, TDP2, TFDP2, SMAD5, STAT1, WDR48, RAD51C, SLC6A12, TFAM, PSMA5, RAD17, RNMT, SGPL1, RAB1B, SMC3, TPR, PSMC5, RHOBTB3, TSG101, RUVBL2, PTPRN2, RNF8, RMI2, TP73, WRNIP1, PSMA1, VPS37D, S100A11, UBE2N, TGFB3, TP53AIP1, RALA, UBE2B, TIPIN, SF3A3, XRCC4, USP1, PSME3, RHOB, PSMB2, TAF1C, PSMA7, RAD51B, SMAD4, RIF1, UBA7, RAD9A, TCF7L2, SSR3, SIAH1, RAB11B, TERF2, VPS28, SIRT6, PRMT1, RPA4, VPS37B, USP43, PSMF1, RAD21, PSMA3, TFPI2, RAB7A, TP53I3, RAB6A, PTPRK, UBXN1, SP3, TOP1, REPIN1, USP10, SMC2, PSMD11, SLC31A2, RBMS1, TNIP1, TXNRD2, USP45, PTTG1, RPA3, TP53BP1, TREX2, XPC, PSMD5, TARBP2, TFPT, REV3L, RNF111, RAD23B, VCAM1, RBBP4, TK2, RBP4, SUPT4H1, PSMB4, PTPRCAP, PSMD14, PURA, SERPINB2, TIMELESS, PTH, WRN, TNFRSF10B, TREX1, RAD51AP1, ZNF507, SET, XRCC5, TBCA, PSMB1, YY1, PSME4, RCHY1, PSMD8, RBBP6, RAD1, RAP2A, RFC2, UBB, WDR33, UVSSA, RFC3, SPRTN, TIA1, PRSS23, UBC, UNG, PSMD12, SAA1, VDAC3, TERT, RPL7A, PSMC4, RPA2, RBM3, UBA1, PSG2, RBM5, TEP1, RAD9B, RPS27A, SNX11, RB1, SOX7, RAD23A, RUFY3, SLC35B1, SLC6A1, SMC4, UBE2I, SPO11, SYNC, SEM1, TPM1, PSMD13, RPS6KB1, TP63, TERF2IP, RRM1, RPA1, SMC1A, VIM, SP140, PSMB7, SLX1A, PTMS, SEC22A, PSMD4, TCEA1, TYMP, PSMB5, TCEA2, SSBP1, RBBP8, RAD50, THOC1, ZWINT, TAF10, SNX8, RDM1, TYMS, PSMB9, TLK2, YWHAE, TRUB1, PSMC3, SMUG1, PRPF19, RAD51, RAD51D, PSMD3, TRIM25, UBP1, PSG1, YWHAQ, TAF9, TRAF6, RNF4, YWHAG, ZNF707, PSMD1, SRSF6, RBL1, USP11, PSMC1, SOD1, TOPBP1, SUPT5H, RFC4, SLC1A3, XRCC6, RECQL, SLC30A5, XAB2, TINF2, UBE2D3, UMPS, UBE2L3, RHOD, SUMO3, PSMB6, TOP3B, PSMD10, SLX1B, WEE1, YWHAB, ROPN1L, YWHAH, STAT3, TENT4A, TMX1, SURF1, TOP2B, XRCC2, SPIDR, UBE2L6, TOM1L2, PSMC6, SUMO2, UBE2V2, RMI1, QPCT, SEMA4D, RPS6KA3, TLE1, SUMO1, ZNF830, TAF12, UPF3B, SMC1B, PTPN18, SIRT5, PSMB3, XRCC1, TAF6, PSMD7, UFD1, PRLR, VRK1, USP7, TFDP1, RAE1, UBA52, RFC5, TK1, RAD54L, SCD, RIT2, PRKDC, SDCBP, TP53, SESN1, TAF13, TOP2A, SNAPC5, VASP, RBM14, PSMA6, SAC3D1, UBE2T, RRM2, SOX9, PSMA8, RUVBL1, TSPYL2, PSMB8, RAB2A, TMED2, PTGER4, TDP1, SYK, UBE2D2, PTTG2, PSMA2, SEC23A

Column: 8072369.f2.txt--Gene_symbol
Caption: Supplementary Table 2: the data of the gene expression characteristics of 22 kinds of immune cells  Click here for additional data file
Genes (519): RCAN3, CD27, PNOC, TCL1A, HCK, CD70, REPS2, CD8B, CLEC4A, CAMP, NME8, CD247, MS4A2, MMP25, NCF2, RYR1, GNLY, FPR2, IRAG2, FCER2, SH2D1A, TEC, GNG7, EAF2, PMCH, SEPTIN8, GPR183, KLRD1, CLEC7A, ANGPT4, PTGDR, GPR25, GAL3ST4, IL3, CCND2, FCMR, ZAP70, KLRB1, LHCGR, HOXA1, ARHGAP22, APOL6, C3AR1, CCL22, REN, P2RY2, EFNA5, NCOR2, CD5, CD1A, CREB5, NTRK1, ADAMDEC1, RASSF4, DPP4, UBASH3A, CD69, FRMD4A, CCR6, CD8A, EGR2, LILRA3, CXCL10, TBX21, GPR19, CD209, NR4A3, SPIB, CHI3L2, FLT3LG, CD1B, ORC1, MBL2, BACH2, CCL18, PPFIBP1, IL5RA, PTGER2, BCL7A, GPC4, MAST1, CRYBB1, AIM2, MAGEA11, PTPRG, IL4, C5AR1, GGT5, ADGRE1, SERGEF, ALOX15, TMEM255A, CCL8, CLEC10A, CD19, ASGR2, ICA1, ZNF135, SIGLEC1, ASGR1, RAB27B, CDHR1, CCL23, CMKLR2, SSX1, GZMK, PTPRCAP, ETV3, MS4A6A, FZD2, MXD1, CTSG, SMPDL3B, MROH7, WNT7A, FCN1, LIME1, CRTAM, IL2RB, IL5, KCNA3, PRF1, IL26, CD7, QPCT, CSF1, CHST7, PKD2L2, CDA, IFNA10, IL17A, CD180, AQP9, CCL4, CTSW, DUSP2, CD1C, FBXL8, WNT5B, CD37, RIPOR2, GPR18, TNFRSF13B, FOSB, FCGR2B, BARX2, ZNF324, FLVCR2, PGGHG, SKA1, ADRB2, ZFP36L2, MS4A3, ZNF165, NFE2, TNFRSF11A, MANEA, CD300A, HLA-DQA1, CCDC102B, GPR65, SLC7A10, AIF1, TCF7, CCL5, KIRREL1, MNDA, BPI, DGKA, EPB41, ICOS, CTLA4, DSC1, GZMM, IDO1, SLAMF1, PDE6C, DPEP2, LAIR2, IL18RAP, CEMP1, MAP9, UPK3A, ACP5, GZMA, IL1A, MARCHF3, ALOX5, SOCS1, PAX7, CD4, TRIB2, CSF2, LY86, TLR8, FCGR3B, HTR2B, CD80, CD3E, PAQR5, TGM5, RGS1, CD160, SKAP1, CASP5, TPSAB1, RADX, IL7R, NOX3, RALGPS2, MEP1A, RRP12, BRAF, CD2, COLQ, MICAL3, IGSF6, LILRB2, MAN1A1, LILRA2, CD6, CD40LG, MSC, UGT2B17, MACF1, CXCL5, CD244, CPA3, CLC, SEC31B, KIR3DL2, GIPR, IL7, LY9, BFSP1, BLK, P2RY13, CD38, P2RX5, CD96, CXCL11, MS4A1, TMEM156, ADGRE2, ADGRG3, RSAD2, PIK3IP1, S1PR5, HPGDS, TRAF4, ETS1, LTA, CDK6, PDK1, CCL13, STXBP6, KLRK1, NCR3, CCR5, MAP3K13, NOD2, PRG2, BCL2A1, CD3G, TTC38, DHX58, PASK, HNMT, ADAMTS3, P2RY14, MGAM, STAP1, TNFSF14, KLRF1, AMPD1, LST1, CA8, TYR, TRPM6, SLC2A6, CXCR2, FCER1A, ZBTB10, KLRC3, CD79B, FASLG, PLA2G7, TREM1, GZMH, CCL19, FFAR2, CCR10, ACHE, TNFRSF10C, LTC4S, CXCR1, CCL20, ITK, EPHA1, FES, CCL1, ZBTB32, SLAMF8, CRISP3, FCRL2, DEFA4, HSPA6, P2RX1, CD22, CCL17, ST3GAL6, ACAP1, PSG2, CCR7, FPR3, CD1E, GSTT1, IFI44L, PRR5L, PCDHA5, NAALADL1, OSM, RNASE6, ST8SIA1, DENND5B, C5AR2, PBXIP1, ATP8B4, LTB, BMP2K, STEAP4, FAM174B, FOXP3, TRAT1, NKG7, PADI4, FRMD8, IL33R, RASA3, PDCD1LG2, SLC15A3, GALR1, CDC25A, LAT, ZBP1, HRH1, CD68, MAP4K1, PTGIR, CCR2, CD40, EPN2, TLR2, BST1, DCSTAMP, IRF8, APOBEC3G, CMA1, RENBP, BHLHE41, IL4R, CLIC2, CYP27B1, KIR2DL1, HIC1, CD3D, TNIP3, DACH1, DEPDC5, SIK1, PLA1A, VNN2, HPSE, H2AC8, CEACAM8, SELL, GFI1, APOL3, LILRA4, IL21, HLA-DOB, TXK, FRK, CST7, CD72, ZNF286A, MMP12, BEND5, CEACAM3, CXCL13, CXCR6, CD86, GYPE, INKA2, MAK, LAMP3, SMPD3, FZD3, CLEC2D, PLEKHF1, RRP9, SPOCK2, S100A12, RPL10L, HHEX, P2RY10, IL1B, NPIPB15, CYP27A1, VPREB3, KYNU, CDH12, APOBEC3A, PGLYRP1, RASGRP2, CHI3L1, IL9, IL12B, C1orf54, BIRC3, ST6GALNAC4, RNASE2, CCR3, ADAM28, CSF3R, GPR171, SIT1, IFNG, TREML2, TSHR, HK3, NIPSNAP3B, ABCB9, SAMSN1, HESX1, ELANE, CXCR5, HDC, BTNL8, BCL11B, TOP6BL, PPBP, RASGRP3, DHRS11, FPR1, PLEKHG3, FAM124B, CHST15, TRPM4, CFP, ZNF222, KLRG1, ADGRE3, AZU1, COL8A2, VNN1, NMBR, MEFV, EBI3, NTN3, CXCL9, SLCO5A1, NPAS1, RGS13, TNFRSF17, MMP9, MAP4K2, LCK, BANK1, PLCH2, GASK1B, PVRIG, HAL, RUBCNL, CD1D, SCN9A, TNFRSF4, TLR7, KCNG2, CCL7, ANKRD55, SP140, BRSK2, VILL, ARRB1, SPAG4, SIRPG, CD28, TNFAIP6, SEPTIN5, NLRP3, CXCL3, GRAP2, LEF1, CR2, GZMB, MZB1, IL2RA, MARCO, MYB, SLC12A8, CCL14, NPL, SLC12A1, TEP1, TREM2, IL18R1, CD79A, IL12RB2, DAPK2, LAG3, KIR2DL4, UGT1A8, CD33, PDCD1, ABCB4, KIR2DS4, ZNF442, KLRC4
